Paper: PMC6486426
Source: Rummagene, which extracts columns of genes from supplementary tables. Genes are given as human symbols even where the study used another organism, and not in the table's order.

Column: NIHMS1510063-supplement-5.xlsx-DESeq2-both-regDEGs-cpmCutoof_2-Unnamed_0
Caption: shown in the figure 7A and the complete list of genes is included in **supplemental table 1**
Genes (669): A2ML1, ABAT, ABCA3, ACADSB, ACE2, ACKR3, ACP3, ACTA2, ACTRT3, ADAM19, ADAM8, ADAMTS1, ADAMTSL4, ADAR, ADGRE5, ADGRF1, ADGRL1, ADH7, ADIRF, AGR2, AJAP1, AKR1B10, ALDH1A2, ALDH1A3, ALDH1L2, ALDH2, ALDH3B1, ALOX5, AMTN, ANGPT1, ANKRD16, ANKRD22, ANKRD33B, ANO1, ANOS1, ANXA1, AOPEP, AOX1, APCDD1, APOBEC3G, APOC1, APOE, APOL3, APOL6, ARFGEF3, ARHGAP18, ARHGAP24, ARHGAP4, ARHGEF39, ARK2C, ARL4C, ARSA, ARSI, ASCL2, ASPHD1, ASRGL1, ASS1, ATF3, ATOH8, ATP1B1, B2M, B3GNT3, B3GNT7, B4GALNT2, B4GALT5, BAMBI, BCL11A, BDKRB1, BEX4, BGN, BHLHE40, BICDL1, BIN1, BIRC3, BMF, BMP2, BOC, BPGM, BST2, BTC, BTN3A1, C1orf74, C3, CA2, CAB39L, CACNA2D1, CALHM2, CAPN14, CARD11, CASP10, CASP14, CASTOR2, CAVIN2, CBX2, CCDC122, CCDC3, CCDC8, CCDC80, CCNA1, CCND1, CCND2, CCNL1, CCT6B, CD36, CDA, CDC25C, CDC42EP5, CDCA3, CDH23, CDKN1C, CDKN2B, CDON, CEACAM1, CELF2, CEMIP, CEP152, CFH, CHSY3, CIMAP1B, CLCA4, CLDN4, CLDN8, CLTRN, CLU, CMTM7, CNTNAP2, COX7C, COXFA4L3, CPM, CPNE7, CRACR2A, CSRNP1, CST6, CTHRC1, CTSB, CUEDC1, CX3CL1, CXCL10, CXCL14, CXCL5, CXCL8, CYFIP2, CYP1A1, CYP26B1, CYP2J2, CYP3A5, CYSRT1, DAPK1, DAPP1, DCBLD2, DDAH1, DDIT3, DDX60, DDX60L, DHRS12, DHRS9, DHX58, DIP2C, DISP2, DLX2, DLX3, DLX5, DNAH5, DNMT3B, DOCK11, DOCK2, DOCK4, DOCK8, DPP4, DSG1, DTX3, DTX3L, DUOX2, DUSP2, DUSP4, DUSP6, DYSF, E2F8, EDN2, EEPD1, EGR1, EHD3, EIF2AK2, ENO2, EPHA4, EPHA5, EPHB6, EPS8L1, EPSTI1, EZH2, F5, FAABTP, FAHD2B, FAM120C, FAM20C, FBN2, FBXO36, FBXO6, FEZ1, FGF5, FHIT, FLCN, FLVCR2, FOSL1, FOXM1, FRK, FRMD3, FST, FUT1, FYB1, GABRE, GABRP, GALNT12, GALNT5, GAREM1, GAS1, GAS2L3, GBP1, GBP2, GBP4, GBP6, GCAT, GCFC2, GCNT2, GCNT3, GDA, GJA1, GJA5, GKN1, GLB1L, GLDC, GLS2, GMDS, GMPR, GOLGA7B, GOLT1A, GPAT3, GPER1, GPNMB, GPR137C, GPR141, GPR63, GPRC5A, GPRC5C, GRAMD2A, GRB10, H1-5, H2AC21, H2BC18, H2BC3, H3C13, H3C6, H4C11, H4C12, H4C13, H4C16, H4C3, H4C4, HAS3, HBEGF, HELZ2, HEPHL1, HERC5, HERC6, HHIP, HID1, HK2, HLA-A, HLA-B, HLA-C, HLA-DMA, HLA-F, HMCN1, HMMR, HOXC13, HOXD10, HR, HS3ST1, HSPA12A, ICA1, ID1, ID2, ID3, IFI27, IFI35, IFI44, IFI44L, IFI6, IFIH1, IFIT1, IFIT2, IFIT3, IFIT5, IFITM1, IFITM3, IL11, IL17RB, IL1B, IL1RN, IL7R, INAFM2, INPP5D, IRF7, ISG15, ISG20, ITGA2, ITGB2, ITGB6, JAG2, JUNB, KAZALD1, KBTBD8, KCNJ2, KCNJ5, KCNK2, KCNMA1, KCNQ3, KCNQ5, KCNS1, KCTD11, KHDC4, KIAA1549L, KIF15, KIF26A, KIT, KLF10, KLHL24, KLK5, KLK7, KLK8, KRT1, KRT10, KRT13, KRT15, KRT16, KRT4, KRT6C, KYNU, LAMP3, LAP3, LCAT, LCN2, LFNG, LGALS3BP, LGALS7B, LIPA, LIPH, LOX, LRG1, LY6E, MAB21L3, MACC1, MACROD1, MAF, MAFB, MAGED2, MAOA, ME1, MEIOC, MICAL2, MILR1, MLKL, MMP13, MMP15, MMRN2, MPC1, MPZL2, MRC2, MROH6, MUC1, MUC16, MVD, MX1, MX2, MXD3, MXRA5, MYBL2, MYO3B, NAB2, NANOS1, NBEAL2, NDRG1, NEFL, NEFM, NEMP1, NES, NF2, NGB, NLRC5, NMI, NNMT, NPR3, NR4A1, NT5DC3, NT5E, NUP62CL, NUPR1, OAS1, OAS2, OAS3, OASL, OGDHL, OSBP2, OVOL2, P2RY2, PADI1, PADI2, PADI3, PAPLN, PARP10, PARP12, PARP14, PARP9, PCDHAC2, PDCD1LG2, PDE4B, PDGFA, PDZK1IP1, PEX12, PFKFB3, PGBD5, PHACTR3, PHEX, PHF11, PHGDH, PHYHIP, PIF1, PKIB, PLA2G4A, PLAT, PLAU, PLAUR, PLB1, PLD5, PLIN2, PLLP, PLSCR1, PLXND1, PML, PNPT1, POF1B, POLR3G, PPARGC1A, PPM1K, PPP1R15A, PREX1, PRICKLE1, PRKCQ, PRKG2, PROC, PRR15L, PRSS22, PSAPL1, PSAT1, PSCA, PSG5, PSIP1, PSMB8, PSMB9, PSRC1, PTAFR, PTGS2, PTPRM, PTPRN2, PXMP2, QPCT, RAB11FIP1, RAB36, RASEF, RASGEF1B, RBP1, RERG, RET, RFLNB, RFX3, RGCC, RHBDF2, RHCG, RHOBTB3, RIGI, RIMS3, RIPK4, RNASET2, RNF128, ROR1, RORC, RPS6KA2, RTP4, RYR1, S100A6, S100A8, S100A9, SAA1, SAA2, SACK1C, SACK1D, SAMD9, SAMD9L, SAMHD1, SAP30, SATB1, SBSN, SCEL, SCNN1G, SDK2, SEMA3A, SEMA3B, SEMA6D, SEMA7A, SERPINB2, SERPINI1, SERTAD1, SFMBT2, SFXN2, SH3PXD2A, SH3TC2, SHFL, SHISA5, SLAMF7, SLC16A12, SLC16A4, SLC16A9, SLC22A17, SLC26A11, SLC27A5, SLC29A3, SLC2A12, SLC36A1, SLC39A11, SLC40A1, SLC45A4, SLC6A14, SLC6A6, SLC7A7, SLC7A8, SLCO2A1, SLFN5, SLIT2, SMAD6, SMAD7, SMIM10L2A, SMO, SMOC1, SMOC2, SMPDL3A, SNCG, SOCS3, SP100, SP110, SP140L, SPC25, SPINK5, SPOCK1, SPOCK3, SPRR2A, SPRR3, SPRY1, SRPX2, ST3GAL5, ST3GAL6, ST6GALNAC1, ST6GALNAC5, STAG3, STAT1, STAT2, STC1, STEAP1, STK32B, STN1, STON1, STS, SULT1B1, SULT1E1, SV2A, SWAP70, SYNM, SYT16, TAF7, TANGO6, TAP1, TCN1, TDRD7, TEAD2, TENM2, TENT5A, TENT5B, TESK2, TFAP2C, TFPI2, TGM1, TGM4, TGM5, THBS2, THEMIS2, THSD4, THY1, TK2, TLCD4, TLR6, TMCC2, TMCC3, TMEM154, TMEM200B, TMEM255A, TMEM45A, TMEM86A, TMPRSS11E, TMPRSS4, TMTC1, TNFRSF10D, TNFRSF11B, TNFRSF8, TNFSF15, TNK1, TNRC6C, TNXB, TOPBP1, TP73, TPPP, TPRG1, TRANK1, TRHDE, TRIB3, TRIM14, TRIM21, TRIM22, TRIM38, TRIM5, TRIM69, TROAP, TRPV4, TSLP, TSPAN1, TSPAN2, TTC7B, TTC9, TUSC1, TWIST1, TYMP, UBA7, UBE2L6, UCN2, UCP2, UNC5B, UNC93B1, UNKL, UPK2, USP18, VGLL1, VGLL3, VIPR1, VSTM2L, VWA2, VWA5A, WNT2B, WNT7A, XAF1, XDH, XKR9, XKRX, YBX2, ZBTB16, ZNF239, ZNF569, ZNF570, ZNF608, ZNF699, ZNF793, ZNFX1
